Paper: PMC12542073 (part 2 of 3)
Source: Rummagene, which extracts columns of genes from supplementary tables. Genes are given as human symbols even where the study used another organism, and not in the table's order.

Column: 40959_2025_387_MOESM1_ESM.xlsx-Heart-IIID_Genes_heart_5_12_2023; 40959_2025_387_MOESM1_ESM.xlsx-Heart-gene
Genes (45): ADGRG5, AIFM1, APBB1, APP, ATP13A3, ATP5MG, ATP6AP1, ATP6V0D1, CANX, CAV2, ERBB2, ESR1, HSCB, IFITM3, ISLR, LAMP2, LGALS3, LGALS8, LGALS9, LRRK2, MAPK6, MRPL58, MYEF2, P2RY6, P2RY8, PDZD11, PHLDA3, PICK1, RAB7A, SERPINH1, SFXN1, SH3GLB1, SIGMAR1, SLC15A3, STOM, SYVN1, TCTN2, TCTN3, TGFBR2, TGOLN2, TMEM216, TMEM67, TPRA1, TUBA1C, YIPF3

Column: 40959_2025_387_MOESM1_ESM.xlsx-Lung-IID_GENES_LUNG
Genes (60): ACAD9, ADGRG5, AIFM1, ANG, APBB1, APP, ATP13A3, ATP5MG, ATP6AP1, ATP6V0A2, ATP6V0D1, CANX, CAV2, CDK2, CLN3, DBN1, ERBB2, ESR1, EVC2, GOLT1B, GPR21, HSCB, IFITM3, ISLR, LAMP2, LGALS3, LGALS8, LGALS9, LRRK2, MAPK6, MAS1, MRPL58, MYEF2, P2RY8, PCM1, PDZD11, PHLDA3, PICK1, POC5, PRKACA, RAB7A, RTN1, SERPINH1, SFXN1, SH3GLB1, SIGMAR1, SLC15A3, SLC9D1, STOM, SYVN1, TCTN2, TCTN3, TGFBR2, TGOLN2, TMEM216, TMEM67, TPRA1, TUBA1C, UNC93B1, YIPF3

Column: 40959_2025_387_MOESM1_ESM.xlsx-Lung-Gene_name_1; 40959_2025_387_MOESM13_ESM.xlsx-Common_genes-Gene_DE_in_lung
Genes (23): ACAD9, AIFM1, ANG, APBB1, ATP6V0A2, ATP6V0D1, CLN3, DBN1, ERBB2, IFITM3, LGALS3, LGALS9, LRRK2, P2RY8, PCM1, PDZD11, PHLDA3, PICK1, POC5, SLC9D1, SYVN1, TCTN2, TGFBR2

Column: 40959_2025_387_MOESM1_ESM.xlsx-Common-unique_GENES_NSP6-HEART
Genes (22): ADGRG5, APP, ATP5MG, ESR1, HSCB, ISLR, LAMP2, LGALS8, MRPL58, MYEF2, P2RY6, RAB7A, SERPINH1, SFXN1, SH3GLB1, SIGMAR1, SLC15A3, TGOLN2, TMEM216, TMEM67, TPRA1, YIPF3

Column: 40959_2025_387_MOESM1_ESM.xlsx-Common-unique_GENES_NSP6-LUNG
Genes (6): ACAD9, ANG, CLN3, DBN1, PCM1, POC5

Column: 40959_2025_387_MOESM1_ESM.xlsx-Common-unique_GENES_NSP6-BRAIN_HEART
Genes (8): ATP13A3, ATP6AP1, CANX, CAV2, MAPK6, STOM, TCTN3, TUBA1C

Column: 40959_2025_387_MOESM1_ESM.xlsx-Common-unique_GENES_NSP6-HEART_LUNG
Genes (10): APBB1, ERBB2, IFITM3, LGALS9, LRRK2, P2RY8, PDZD11, PICK1, SYVN1, TGFBR2

Column: 40959_2025_387_MOESM1_ESM.xlsx-Common-unique_GENES_NSP6-BRAIN_HEART_LUNG
Genes (5): AIFM1, ATP6V0D1, LGALS3, PHLDA3, TCTN2

Column: 40959_2025_387_MOESM3_ESM.xlsx-Brain_nsp6_HUB_GENES_gene_inter-gene
Genes (5): CCNB1, CCND1, CCNE1, CDK2, CDKN1B

Column: 40959_2025_387_MOESM5_ESM.xlsx-GOenrich_BRAIN_NSP6_UP-geneID
Genes (12): ATP13A3, ATP6V0A2, CANX, CAV2, CDK2, GOLT1B, LGALS3, MAPK6, PHLDA3, RTN1, STOM, TUBA1C

Column: 40959_2025_387_MOESM7_ESM.xlsx-Supporting_Information_Data_7_N-symbol; 40959_2025_387_MOESM7_ESM.xlsx-Supporting_Information_Data_7_N-embl; 40959_2025_387_MOESM14_ESM.xlsx-ori_nod_ommon_genesc-Gene_DE_in_brain
Genes (18): AIFM1, ATP13A3, ATP6AP1, ATP6V0A2, ATP6V0D1, CANX, CAV2, CDK2, GOLT1B, LGALS3, MAPK6, PHLDA3, RTN1, SLC9D1, STOM, TCTN2, TCTN3, TUBA1C

Column: 40959_2025_387_MOESM9_ESM.xlsx-Supporting_Information_Data_9_N-symbol; 40959_2025_387_MOESM9_ESM.xlsx-Supporting_Information_Data_9_N-embl
Genes (22): ACAD9, AIFM1, ANG, APBB1, ATP6V0A2, ATP6V0D1, CLN3, DBN1, ERBB2, IFITM3, LGALS3, LGALS9, LRRK2, PCM1, PDZD11, PHLDA3, PICK1, POC5, SLC9D1, SYVN1, TCTN2, TGFBR2

Column: 40959_2025_387_MOESM13_ESM.xlsx-mir_gene-Target; 40959_2025_387_MOESM13_ESM.xlsx-mir_target-symbol; 40959_2025_387_MOESM13_ESM.xlsx-Common_genes-Label
Genes (1604): A1CF, AAK1, ABCA1, ABCA3, ABCC9, ABCG2, ABCG8, ABHD15, ABHD18, ABHD2, ABI2, ABL2, ACACA, ACADSB, ACAP2, ACBD3, ACBD5, ACER2, ACOT2, ACOT9, ACOX1, ACSL1, ACSL4, ACTR2, ACVR1B, ADAR, ADARB1, ADAT2, ADD1, ADGRE2, ADGRL3, ADPRHL1, ADSS2, AFF1, AFF4, AGBL2, AGFG2, AGMAT, AGO1, AGO3, AGO4, AGTR2, AK1, AK4, AKAP11, AKIRIN2, AKR1B10, AKR7A2, AKT1S1, AKTIP, ALAD, ALDH18A1, ALDH9A1, AMD1, ANKFY1, ANKH, ANKIB1, ANKRD12, ANKRD13C, ANKRD27, ANKRD33B, ANKRD50, ANKRD52, ANKS4B, AP1G1, AP3D1, AP3S2, APC, APEX1, APOH, APP, ARAP2, ARCN1, ARF4, ARFGEF2, ARHGAP1, ARHGAP10, ARHGAP12, ARHGAP35, ARHGAP42, ARHGAP5, ARHGEF18, ARHGEF7, ARID4B, ARIH1, ARK2N, ARL1, ARL10, ARL14EP, ARL15, ARL5B, ARL6IP6, ARL9, ARPC2, ARSJ, ASB1, ASB16, ASH1L, ASNS, ASPNAT, ATAD2, ATAT1, ATF3, ATF5, ATG14, ATG16L1, ATG2A, ATG2B, ATG9A, ATL3, ATP1B3, ATP2A2, ATP2B1, ATP5F1B, ATP6V0E1, ATP8B2, ATRX, ATXN1, ATXN3, ATXN7, ATXN7L3B, AZIN1, B2M, B4GALT2, BACE1, BACH1, BAGE5, BAK1, BAMBI, BAZ2A, BBX, BCAS4, BCL2, BCL2L11, BCL2L2, BCLAF1, BHMT2, BICD2, BKGD, BLOC1S3, BLTP2, BLVRA, BMAL1, BMP2, BMP8A, BMP8B, BMPR2, BNIP2, BOD1, BRCA2, BRI3BP, BRMS1L, BSCL2, BTBD2, BTBD7, BTF3L4, BTG2, BTG3, BTN3A1, BTN3A2, BTN3A3, BZW1, C11orf16, C11orf68, C14orf119, C15orf40, C17orf75, C18orf32, C1orf50, C2, C2orf69, C3orf38, C4BPB, C5orf24, C6orf120, C9orf40, C9orf72, C9orf78, CA5B, CABLES1, CADM2, CALCOCO2, CALM1, CAMK2N2, CAMTA1, CANX, CAP1, CAPN15, CAPRIN2, CAPZA2, CASP2, CAV1, CAVIN1, CBL, CBX1, CBX5, CBX8, CBY1, CCDC125, CCDC137, CCDC198, CCDC30, CCDC47, CCDC6, CCDC71L, CCDC88C, CCL1, CCL5, CCN1, CCNB1, CCND1, CCND2, CCNG1, CCNJ, CCNT2, CCP110, CCSER2, CCT6A, CD28, CD47, CDC14B, CDC25C, CDC6, CDCA4, CDIN1, CDIPT, CDK16, CDK19, CDKN1A, CDKN1B, CDT1, CENPQ, CEP104, CEP120, CEP170, CEP192, CEP20, CEP43, CEP57, CEP72, CEP97, CERCAM, CERS2, CETN2, CFL2, CHAF1A, CHD4, CHD9, CHIC1, CHRNA6, CHST14, CHSY1, CHTF8, CHURC1, CIT, CKAP2, CLDN12, CLEC12B, CLEC4D, CLIC4, CLIP4, CLOCK, CLPTM1, CLTA, CLU, CMPK1, CMTR2, CNEP1R1, CNIH4, CNKSR3, CNN3, CNOT4, CNOT6L, CNOT7, COA1, COIL, COPA, COPG1, COPS3, COX19, COX5A, COX6B1, COX7B, CPE, CPEB2, CPOX, CPS1, CPSF1, CPT1A, CRCP, CREB1, CREB3L2, CRH, CRIM1, CRISPLD2, CRK, CROT, CRTC3, CRY2, CSDE1, CSNK1A1, CSNK1G3, CSRP2, CTNNB1, CTR9, CTSA, CTSS, CUL5, CXorf38, CYB5A, CYBRD1, CYCS, CYLD, CYP7B1, DAG1, DAPK3, DCAF1, DCAF12, DCAF8, DCBLD2, DCPH1, DCTN4, DCTN5, DCTN6, DCTPP1, DCUN1D4, DDHD1, DDI2, DDX17, DDX39B, DDX5, DEGS1, DENND11, DENND5B, DEPDC1, DHODH, DHX33, DIAPH2, DIP2A, DIS3L, DLC1, DLG5, DNAAF10, DNAJB13, DNAJB4, DNAJB6, DNAJB9, DNAJC10, DNAJC27, DNAJC28, DNAL1, DNM1L, DNMBP, DNMT1, DNTTIP2, DOCK10, DOCK6, DORIP1, DPP9, DPY19L4, DPYSL2, DRAXIN, DSPP, DSTYK, DTD1, DTX2, DUSP18, DUSP2, DYNC1LI2, DYRK2, DYRK3, E2F1, E2F2, E2F3, E2F5, EARS2, ECI1, ECT2, EDEM3, EEA1, EEF1A1, EEF2K, EEIG1, EFCAB11, EFCAB14, EFHC1, EGLN3, EGR2, EHMT2, EIF2B2, EIF2S1, EIF4A2, EIF4G2, EIF4G3, EIF4H, EIF5, EIF5A2, EIF5AL1, ELAVL2, ELK4, ELL2, ELMO2, ELOC, ELP2, EMC1, EML4, EMSY, ENAH, ENPP5, ENTPD1, ENTPD4, ENTPD7, ENTR1, EPAS1, EPB41L2, EPB41L5, EPHA4, EPM2AIP1, EPS15L1, ERAP1, ERCC2, EREG, ERGIC2, ERLIN1, ESR1, ESR2, ETF1, ETNK2, ETV1, EVI2B, EXO5, EZH1, F2R, F2RL1, F2RL3, F3, FAABTP, FAAP24, FAF2, FAHD1, FAM117B, FAM177A1, FAM209A, FAM222B, FAM241A, FAM89A, FAM8A1, FANCA, FAS, FASN, FAXC, FBL, FBXL5, FBXL7, FBXO10, FBXO21, FBXO28, FBXO3, FBXO31, FBXO48, FCHO2, FEM1A, FEM1B, FEM1C, FER, FEZ2, FGF7, FHDC1, FHIP2A, FHL3, FICD, FJX1, FKBP14, FLNA, FLVCR1, FMNL2, FMNL3, FNBP1L, FNDC3A, FOXC1, FOXJ2, FOXJ3, FOXK1, FOXK2, FOXQ1, FOXRED2, FREM1, FRMD6, FRS2, FTH1, FXR2, FXYD5, FYCO1, FYRD1, FZD7, FZD9, GAB1, GABBR1, GABPB1, GAK, GANAB, GAPDH, GATA6, GATAD1, GBF1, GBP3, GDAP1, GDF11, GDI2, GEMIN8, GFI1, GID4, GIGYF1, GINS2, GINS4, GJA1, GLCE, GLO1, GNAQ, GNAS, GNB1, GNB2, GNB5, GNPTAB, GNS, GOLGA1, GOLGA2, GOLGA5, GOLT1B, GPAM, GPATCH11, GPC4, GPD1L, GPI, GPM6A, GPN2, GPR137B, GPR155, GPR157, GPR183, GPRIN3, GRAMD1A, GRK3, GRK7, GRPEL2, GTF2H2C, GTF2H3, GTF2IRD2, GTF2IRD2B, H2AC17, H2AC18, H2AC25, H2BC11, H2BC5, H3-5, H3C15, H4C15, H4C3, H4C4, HAS2, HAUS2, HAUS8, HBP1, HDAC10, HECA, HECTD1, HEXIM1, HGS, HIF1A, HIF1AN, HIP1, HMBOX1, HMG20A, HMGA1, HMGA2, HMGB1, HMGB2, HMGB3, HNRNPR, HNRNPU, HOOK3, HOXA10, HOXA13, HOXA7, HOXA9, HOXD11, HS3ST1, HSBP1, HSD17B12, HSD17B4, HSFY2, HSP90AA1, HSPA1B, HSPA4L, HSPA8, HSPB2, HTT, HUWE1, HYCC2, HYPK, ICA1L, ICAM1, ICMT, IER3, IFNAR1, IFNAR2, IFT38, IFTAP, IGFBP3, IGFBP5, IKZF5, IL17RC, IL1A, IL6, IL6ST, ILF3, IMMT, INCENP, INPP5A, INPP5F, INSIG1, INSIG2, INTS3, INTS7, IP6K1, IPMK, IQSEC1, IRAK1, IRAK4, IRF1, IRF2, IRF2BP1, ISCA2, ISOC1, ISY1, ITCH, ITGA2, ITGAV, ITGB1, ITGB8, ITPKB, JAK1, JPT1, KANSL1, KAT2A, KAT2B, KAT7, KATNAL1, KBTBD2, KCNA7, KCNB1, KCND3, KCNJ8, KCNK6, KCNMA1, KCNMB1, KCTD12, KCTD7, KDM4A, KDM4D, KDM6B, KIAA0232, KIAA0513, KIAA1191, KIF1A, KIF23, KIF26B, KIF2C, KIF5A, KIF5B, KIF5C, KIF6, KIT, KLF10, KLF3, KLF6, KLHL15, KLHL20, KLHL27, KLHL28, KLHL36, KLRD1, KMT2A, KMT2B, KMT5B, KPNA2, KPNA6, KRT10, KRTAP4-5, L2HGDH, LAMC1, LAMTOR1, LAPTM4A, LARP1, LAS1L, LASP1, LCOR, LDHB, LDHD, LDLR, LEPROT, LGR5, LGSN, LIAS, LIMA1, LIMK1, LLPH, LOX, LPAR2, LPGAT1, LPIN1, LPP, LRIF1, LRP12, LRPAP1, LRRC32, LRRC58, LRRC59, LRRD1, LSM14A, LSM3, LUZP2, LY6G5B, LYPD6, LYRM4, LYSMD3, LZIC, M6PR, MAD1L1, MAGOHB, MAK16, MALT1, MAN1A2, MAN1C1, MAN2B2, MANBAL, MANEAL, MAP2K3, MAP3K12, MAP3K14, MAP3K2, MAP3K3, MAP3K5, MAP3K8, MAP3K9, MAP7, MAPK1, MAPK14, MAPK9, MAPKAPK5, MAPRE3, MARCKS, MASTL, MAVS, MBD6, MBNL1, MCC, MCFD2, MCL1, MDK, MDM2, MECP2, MED12, MED13, MED16, MED17, MED18, MEF2D, MELK, MEN1, MESP2, METTL22, METTL8, MFHAS1, MFN1, MFN2, MFSD2A, MFSD8, MGLL, MICB, MICOS10-NBL1, MIDEAS, MIDN, MIMS1, MINK1, MIXL1, MKI67, MKLN1, MKNK2, MKRN1, MLLT1, MLXIP, MMD, MMGT1, MMP2, MNT, MOB1B, MON1B, MORC1, MORF4L1, MORF4L2, MOSMO, MPHOSPH8, MPLKIP, MPPE1, MRFAP1, MRGPRX1, MROH7, MRPL13, MRPL40, MRPS10, MRPS6, MRS2, MSANTD4, MSH3, MSMO1, MT-ATP6, MT-CO2, MT-ND2, MT-ND4, MTCH1, MTF1, MTFR1, MTMR3, MTMR9, MTPAP, MTRF1L, MTRFR, MTUS1, MUC17, MUC21, MXI1, MYC, MYCBP2, MYH9, MYLIP, MYLK3, MYO1D, MYO1F, MYPN, N4BP1, N4BP2L2, NAA50, NABP1, NACC2, NAGK, NAP1L1, NAP1L2, NAPEPLD, NARS1, NAXE, NBL1, NBPF3, NBR1, NCAPD2, NCK2, NCKAP1, NCOA3, NCOR2, NEFH, NEK8, NETO2, NFAT5, NFATC2IP, NFIB, NFKBIB, NHLRC3, NIBAN1, NIN, NIPA1, NKIRAS1, NME6, NOC2L, NONO, NOTCH2, NPAS2, NPAS3, NPAT, NPNT, NR2C1, NR2C2, NR2F6, NR3C1, NRAS, NRBP1, NRIP3, NSD2, NSFL1C, NTN4, NUCKS1, NUDT21, NUDT3, NUDT8, NUFIP2, NUGGC, NUP188, NUP214, NUP35, NUP98, OCIAD1, OCRL, OFD1, OGA, OLAH, OPTN, ORAI1, ORAI2, ORMDL3, OSBP, OSTM1, OTUD4, OXR1, P3H4, PAFAH1B1, PAIP1, PAK6, PANK3, PAQR5, PARD3, PARD6B, PARP2, PBXIP1, PCBP2, PCDHB14, PCDHGA10, PCDHGA2, PCGF5, PCLAF, PCMTD1, PCMTD2, PCNX1, PCNX2, PCNX4, PDE4C, PDGFB, PDHB, PDLIM5, PDLIM7, PDPK1, PDRG1, PDSS2, PDZD11, PEA15, PEAK1, PELI1, PER1, PEX26, PFKFB2, PFKP, PGAM1, PGK1, PGM2L1, PHAF1, PHC1, PHF12, PHF6, PHF8, PHLPP1, PHLPP2, PHTF2, PHYH, PIGO, PIGS, PIK3CA, PIK3CG, PIP4K2A, PIP4K2C, PITPNA, PITPNC1, PIWIL2, PKD1, PKD2, PKMYT1, PKNOX1, PLAG1, PLAGL2, PLEKHM1, PLEKHM3, PLEKHO2, PLRG1, PLS1, PLXNA1, PMAIP1, PNO1, PNPLA4, PNRC1, POFUT1, POFUT3, POGK, POGZ, POLI, POLM, POLQ, POLR1B, POLR3A, POLR3F, POLR3G, PPAN, PPARG, PPFIA1, PPIL4, PPP1CA, PPP1R12B, PPP1R14C, PPP1R15A, PPP1R15B, PPP1R2, PPP1R3B, PPP2R1A, PPP2R2A, PPP2R2C, PPP3R1, PPP6C, PPP6R3, PRICKLE1, PRICKLE4, PRIM1, PRKACB, PRKAR1A, PRKCA, PRKCB, PRKD3, PRKG1, PRNP, PROM1, PRPF38B, PRPF4, PRPF8, PRR14L, PRRC2C, PRRG1, PRRG4, PRXL2A, PSD3, PSMB5, PSMD11, PSMD12, PSMD2, PSME4, PSTK, PTBP1, PTEN, PTGER4, PTGES3, PTGFRN, PTGIS, PTP4A1, PTPDC1, PTPN23, PTPN4, PTPRJ, PTPRO, PTPRS, PTTG1, PUDP, PUM1, PURA, PURB, PVR, PXK, PYGB, QKI, QRFPR, QSOX1, RAB10, RAB11FIP1, RAB12, RAB22A, RAB23, RAB2A, RAB30, RAB39A, RAB3IP, RAB42, RAB5B, RABEP1, RABGAP1L, RAC1, RACGAP1, RAD21, RAD51, RALGAPA1, RAN, RANGAP1, RAP2C, RAPGEF4, RB1, RB1CC1, RBBP7, RBL1, RBL2, RBM10, RBM12B, RBM20, RBM27, RBM41, RBM5, RCCD1, REEP3, REEP5, RESF1, REST, REV1, RFC3, RFK, RFXANK, RFXAP, RGL2, RGMB, RGS5, RHOC, RICTOR, RIPOR1, RLF, RLIM, RMDN1, RMND1, RNASEH1, RND3, RNF115, RNF145, RNF146, RNF170, RNF19B, RNF20, RNF216, RNF34, RNF38, RNGTT, RO60, ROCK2, RORA, RPA2, RPE, RPF2, RPL14, RPL17, RPL17-C18orf32, RPL18A, RPL21, RPL30, RPL31, RPL37, RPL7, RPRD1A, RPRD2, RPS10, RPS15A, RPS19, RPS27, RPS27A, RPS6KA5, RPSA, RRAGD, RRAS2, RRM2, RRM2B, RRN3, RSRP1, RTCA, RTF2, RTL8A, RTL8C, RTN2, RTN3, RTTN, RUFY2, RUNDC1, RUNX1, RUNX3, RYR2, S100A11, SACK1D, SACS, SALL3, SAMD12, SAMD8, SAMD9L, SAMTOR, SANBR, SARAF, SCAMP1, SCAMP2, SCAMP5, SCD, SCYL3, SDHA, SEC16A, SEC23A, SECISBP2, SELE, SELENBP1, SEMA4B, SEMA7A, SENP1, SERF1A, SERF1B, SERF2, SERINC1, SERPINA4, SERPINH1, SESN1, SESN2, SESN3, SF3B3, SGMS1, SGPL1, SGTB, SH2D1A, SH3BP5, SH3GLB1, SH3GLB2, SHOC2, SIGLEC10, SIK1, SIK2, SIKE1, SIPA1L3, SIRPA, SKI, SKIL, SKP2, SLAIN2, SLC12A6, SLC16A2, SLC16A9, SLC17A5, SLC1A5, SLC22A23, SLC25A13, SLC25A28, SLC25A3, SLC25A33, SLC25A37, SLC25A44, SLC25A46, SLC28A1, SLC30A1, SLC30A6, SLC30A7, SLC35E1, SLC35E2B, SLC35F5, SLC35F6, SLC37A3, SLC39A9, SLC4A7, SLC5A3, SLC60A2, SLC6A4, SLC7A11, SLC7A9, SLCO5A1, SLK, SMAD3, SMAD4, SMAD5, SMAD6, SMAD7, SMG1, SMIM13, SMIM15, SMOC1, SMURF1, SNAP47, SNTB2, SNTN, SOCS5, SOCS6, SOCS7, SOD2, SON, SORCS2, SOX4, SP2, SP4, SPCS1, SPIB, SPMIP4, SPOPL, SPPL2A, SPPL3, SPRED1, SPTLC2, SQSTM1, SRCAP, SREK1IP1, SRRD, SRSF2, SS18, SSH2, SSRP1, SSX2IP, STAC2, STAM, STAT3, STIL, STK11, STK11IP, STK17B, STRBP, STRN3, STX2, STX4, STX6, SUCO, SUGP1, SUOX, SURF4, SUSD6, SYNDIG1, SYNJ2BP, SYNPO2L, SYPL1, SYT4, TAB2, TADA2B, TAF9B, TANC1, TAOK1, TAS2R7, TASOR2, TAX1BP1, TBC1D13, TBC1D15, TBC1D17, TBC1D2, TBL1XR1, TBX4, TCEA1, TCEA2, TCEAL1, TCF3, TCF4, TCF7L2, TDRD3, TEFM, TENT4A, TENT4B, TENT5C, TET3, TFAM, TFG, TGFB1, TGFBR1, TGFBR2, TGOLN2, THBS1, THBS4, THEM4, TIFA, TIMM17A, TIMP2, TIMP3, TIPARP, TIPE1, TJP1, TLCD3A, TLCD5, TLR7, TM4SF5, TMBIM6, TMED10, TMED4, TMED7, TMEM100, TMEM101, TMEM123, TMEM127, TMEM131L, TMEM134, TMEM138, TMEM165, TMEM167A, TMEM196, TMEM200C, TMEM209, TMEM242, TMEM245, TMEM267, TMEM38A, TMEM59, TMEM64, TMEM67, TMEM9, TMEM97, TMEM9B, TMOD3, TMSB10, TMTC3, TMTC4, TMX3, TMX4, TNF, TNFAIP1, TNFRSF10B, TNFRSF21, TNFSF12, TNIP3, TNKS, TNKS2, TNPO1, TNPO3, TNRC18, TNRC6A, TNRC6B, TOB1, TOMM20, TOPORS, TOR1AIP2, TP53, TP53INP1, TPK1, TPM4, TPRG1L, TPSG1, TRA2B, TRAF3IP2, TRAP1, TRAPPC10, TRAPPC14, TRAPPC2, TRIM11, TRIM32, TRIM36, TRIM37, TRIM44, TRIM65, TRIM71, TRIM8, TRIOBP, TRIP10, TRRAP, TRUB1, TSC2, TSEN34, TSG101, TSKU, TSLIG3A, TSPAN6, TSPYL1, TSR1, TTC9, TTPAL, TUBAL3, TUBB, TUBB4B, TUT1, TWF1, TWSG1, TXK, TXLNA, TXNIP, U2SURP, UBC, UBE2C, UBE2Q2, UBE2S, UBE2V2, UBE2W, UBE3C, UBE4A, UBFD1, UBOX5, UBR5, UBXN2A, UCK2, UEVLD, UGCG, UGT2B17, ULK1, UNK, UQCRC1, UQCRFS1, USP10, USP16, USP28, USP3, USP32, USP37, USP38, USP48, USP6NL, UXS1, VAPB, VCPKMT, VDAC1, VEGFA, VEZF1, VLDLR, VPS13C, VPS26A, VPS50, VPS52, VPS53, VSIG1, VTI1A, WAC, WASL, WBP4, WDR1, WDR37, WDR53, WDR73, WDR82, WDR89, WEE1, WHAMM, WIPF2, WIZ, WNK3, WSB1, WWC1, XIAP, XIRP2, XRCC1, XTBD1, XYLT2, YBX1, YES1, YIPF4, YOD1, YTHDC1, YWHAE, YWHAH, YWHAZ, ZBED1, ZBED3, ZBTB18, ZBTB25, ZBTB33, ZBTB37, ZBTB4, ZBTB5, ZBTB6, ZBTB7A, ZBTB9, ZC3H12C, ZC3H18, ZCCHC14, ZDHHC20, ZFP36L2, ZFPM1, ZFX, ZFYVE21, ZFYVE26, ZFYVE9, ZIK1, ZMAT3, ZMYM1, ZMYND8, ZNF107, ZNF12, ZNF174, ZNF180, ZNF202, ZNF217, ZNF236, ZNF24, ZNF264, ZNF280B, ZNF280C, ZNF331, ZNF347, ZNF35, ZNF354B, ZNF385A, ZNF398, ZNF417, ZNF426, ZNF446, ZNF454, ZNF460, ZNF473, ZNF507, ZNF514, ZNF529, ZNF532, ZNF578, ZNF597, ZNF598, ZNF608, ZNF652, ZNF665, ZNF676, ZNF678, ZNF681, ZNF682, ZNF689, ZNF7, ZNF70, ZNF701, ZNF706, ZNF770, ZNF780A, ZNF785, ZNF786, ZNF800, ZNF805, ZNF93, ZNFX1, ZRANB1, ZSWIM3, ZYG11A

Column: 40959_2025_387_MOESM13_ESM.xlsx-mir_target-embl
Genes (1556): A1CF, AAK1, ABCA1, ABCA3, ABCC9, ABCG2, ABCG8, ABHD15, ABHD18, ABHD2, ABI2, ABL2, ACADSB, ACAP2, ACBD3, ACBD5, ACER2, ACOT2, ACOT9, ACOX1, ACSL1, ACSL4, ACTR2, ACVR1B, ADAR, ADARB1, ADAT2, ADD1, ADGRE2, ADGRL3, ADPRHL1, ADSS2, AFF1, AFF4, AGBL2, AGFG2, AGMAT, AGO1, AGO3, AGO4, AGTR2, AK1, AK4, AKAP11, AKIRIN2, AKR1B10, AKR7A2, AKT1S1, AKTIP, ALAD, ALDH18A1, ALDH9A1, AMD1, ANKFY1, ANKH, ANKIB1, ANKRD12, ANKRD13C, ANKRD27, ANKRD33B, ANKRD50, ANKRD52, AP1G1, AP3D1, AP3S2, APC, APEX1, APOH, APP, ARAP2, ARCN1, ARF4, ARFGEF2, ARHGAP1, ARHGAP10, ARHGAP12, ARHGAP35, ARHGAP5, ARHGEF18, ARHGEF7, ARID4B, ARIH1, ARK2N, ARL1, ARL10, ARL14EP, ARL15, ARL5B, ARL6IP6, ARL9, ARPC2, ARSJ, ASB1, ASB16, ASH1L, ASNS, ASPNAT, ATAD2, ATAT1, ATF3, ATF5, ATG14, ATG16L1, ATG2A, ATG2B, ATG9A, ATL3, ATP1B3, ATP2A2, ATP2B1, ATP5F1B, ATP6V0E1, ATP8B2, ATRX, ATXN1, ATXN3, ATXN7, ATXN7L3B, AZIN1, B2M, B4GALT2, BACE1, BACH1, BAK1, BAMBI, BAZ2A, BBX, BCAS4, BCL2, BCL2L11, BCL2L2, BCLAF1, BHMT2, BICD2, BKGD, BLOC1S3, BLTP2, BLVRA, BMAL1, BMP2, BMP8A, BMP8B, BMPR2, BNIP2, BOD1, BRCA2, BRI3BP, BRMS1L, BSCL2, BTBD2, BTF3L4, BTG2, BTN3A1, BTN3A2, BTN3A3, BZW1, C11orf16, C11orf68, C14orf119, C15orf40, C17orf75, C18orf32, C1orf50, C2, C2orf69, C3orf38, C4BPB, C5orf24, C6orf120, C9orf40, C9orf72, C9orf78, CA5B, CABLES1, CADM2, CALCOCO2, CALM1, CAMK2N2, CAMTA1, CANX, CAP1, CAPRIN2, CAPZA2, CASP2, CAV1, CAVIN1, CBL, CBX1, CBX5, CBX8, CBY1, CCDC125, CCDC137, CCDC198, CCDC30, CCDC47, CCDC6, CCDC71L, CCDC88C, CCL1, CCL5, CCN1, CCNB1, CCND1, CCND2, CCNG1, CCNJ, CCNT2, CCP110, CCSER2, CCT6A, CD28, CD47, CDC14B, CDC25C, CDC6, CDCA4, CDIN1, CDIPT, CDK16, CDK19, CDKN1A, CDKN1B, CDT1, CENPQ, CEP104, CEP120, CEP192, CEP20, CEP43, CEP57, CEP72, CEP97, CERCAM, CERS2, CETN2, CFL2, CHAF1A, CHD4, CHD9, CHIC1, CHRNA6, CHST14, CHSY1, CHTF8, CHURC1, CIT, CKAP2, CLDN12, CLEC12B, CLEC4D, CLIC4, CLIP4, CLOCK, CLPTM1, CLTA, CLU, CMPK1, CNEP1R1, CNIH4, CNKSR3, CNN3, CNOT4, CNOT6L, CNOT7, COA1, COIL, COPA, COPG1, COPS3, COX19, COX5A, COX6B1, COX7B, CPE, CPEB2, CPOX, CPS1, CPSF1, CPT1A, CRCP, CREB1, CREB3L2, CRH, CRIM1, CRISPLD2, CRK, CROT, CRTC3, CRY2, CSDE1, CSNK1A1, CSNK1G3, CSRP2, CTNNB1, CTR9, CTSA, CTSS, CUL5, CXorf38, CYB5A, CYBRD1, CYCS, CYLD, CYP7B1, DAG1, DAPK3, DCAF1, DCAF12, DCAF8, DCBLD2, DCPH1, DCTN4, DCTN5, DCTN6, DCTPP1, DCUN1D4, DDHD1, DDI2, DDX17, DDX5, DEGS1, DENND5B, DEPDC1, DHODH, DHX33, DIAPH2, DIP2A, DIS3L, DLC1, DNAAF10, DNAJB13, DNAJB4, DNAJB6, DNAJB9, DNAJC10, DNAJC27, DNAJC28, DNAL1, DNM1L, DNMBP, DNMT1, DNTTIP2, DOCK10, DOCK6, DORIP1, DPP9, DPY19L4, DPYSL2, DRAXIN, DSPP, DSTYK, DTD1, DTX2, DUSP18, DUSP2, DYNC1LI2, DYRK2, DYRK3, E2F1, E2F3, E2F5, EARS2, ECI1, ECT2, EDEM3, EEA1, EEF1A1, EEF2K, EEIG1, EFCAB11, EFCAB14, EFHC1, EGLN3, EGR2, EIF2B2, EIF2S1, EIF4A2, EIF4G2, EIF4G3, EIF4H, EIF5, EIF5A2, EIF5AL1, ELAVL2, ELK4, ELL2, ELMO2, ELOC, ELP2, EMC1, EML4, EMSY, ENAH, ENPP5, ENTPD1, ENTPD4, ENTPD7, ENTR1, EPAS1, EPB41L2, EPB41L5, EPHA4, EPM2AIP1, EPS15L1, ERAP1, ERCC2, EREG, ERGIC2, ERLIN1, ESR1, ESR2, ETF1, ETNK2, ETV1, EVI2B, EXO5, EZH1, F2R, F2RL1, F2RL3, F3, FAABTP, FAAP24, FAF2, FAHD1, FAM117B, FAM177A1, FAM209A, FAM222B, FAM241A, FAM89A, FAM8A1, FANCA, FAS, FASN, FAXC, FBL, FBXL5, FBXL7, FBXO10, FBXO21, FBXO28, FBXO3, FBXO31, FBXO48, FCHO2, FEM1A, FEM1B, FEM1C, FER, FEZ2, FGF7, FHDC1, FHIP2A, FHL3, FICD, FJX1, FKBP14, FLNA, FLVCR1, FMNL2, FMNL3, FNBP1L, FNDC3A, FOXC1, FOXJ2, FOXJ3, FOXK1, FOXK2, FOXQ1, FOXRED2, FREM1, FRMD6, FRS2, FTH1, FXR2, FXYD5, FYCO1, FYRD1, FZD7, FZD9, GAB1, GABPB1, GAK, GANAB, GAPDH, GATA6, GATAD1, GBF1, GBP3, GDAP1, GDF11, GDI2, GEMIN8, GFI1, GID4, GIGYF1, GINS2, GINS4, GJA1, GLCE, GLO1, GNAQ, GNAS, GNB1, GNB2, GNB5, GNPTAB, GNS, GOLGA1, GOLGA2, GOLGA5, GOLT1B, GPAM, GPATCH11, GPC4, GPD1L, GPM6A, GPN2, GPR137B, GPR155, GPR157, GPR183, GPRIN3, GRAMD1A, GRK3, GRK7, GRPEL2, GTF2H2C, GTF2H3, GTF2IRD2, GTF2IRD2B, H2AC17, H2AC25, H2BC11, H2BC5, H2BC8, H3-5, H3C15, H4C15, H4C3, H4C4, HAS2, HAUS2, HAUS8, HDAC10, HECA, HECTD1, HEXIM1, HGS, HIF1A, HIF1AN, HIP1, HMBOX1, HMG20A, HMGA1, HMGA2, HMGB1, HMGB2, HMGB3, HNRNPU, HOOK3, HOXA10, HOXA13, HOXA7, HOXA9, HOXD11, HS3ST1, HSBP1, HSD17B12, HSD17B4, HSFY2, HSP90AA1, HSPA4L, HSPA8, HSPB2, HTT, HUWE1, HYCC2, HYPK, ICA1L, ICAM1, ICMT, IFNAR1, IFNAR2, IFT38, IFTAP, IGFBP3, IGFBP5, IKZF5, IL17RC, IL1A, IL6, IL6ST, ILF3, IMMT, INCENP, INPP5A, INPP5F, INSIG1, INSIG2, INTS7, IP6K1, IPMK, IQSEC1, IRAK1, IRAK4, IRF1, IRF2, IRF2BP1, ISCA2, ISOC1, ISY1, ITCH, ITGA2, ITGAV, ITGB1, ITGB8, ITPKB, JAK1, JPT1, KAT2A, KAT2B, KAT7, KATNAL1, KBTBD2, KCNA7, KCNB1, KCND3, KCNJ8, KCNK6, KCNMA1, KCNMB1, KCTD12, KCTD7, KDM4A, KDM4D, KDM6B, KIAA0232, KIAA0513, KIAA1191, KIF1A, KIF23, KIF26B, KIF2C, KIF5A, KIF5B, KIF5C, KIF6, KIT, KLF10, KLF3, KLF6, KLHL15, KLHL20, KLHL27, KLHL28, KLHL36, KLRD1, KMT2A, KMT2B, KMT5B, KPNA2, KPNA6, KRT10, KRTAP4-5, L2HGDH, LAMC1, LAMTOR1, LAPTM4A, LARP1, LAS1L, LASP1, LCOR, LDHB, LDHD, LDLR, LEPROT, LGR5, LGSN, LIAS, LIMA1, LIMK1, LLPH, LOX, LPAR2, LPGAT1, LPIN1, LPP, LRIF1, LRP12, LRPAP1, LRRC32, LRRC58, LRRC59, LRRD1, LSM3, LUZP2, LY6G5B, LYPD6, LYRM4, LYSMD3, LZIC, M6PR, MAD1L1, MAGOHB, MAK16, MALT1, MAN1A2, MAN1C1, MAN2B2, MANBAL, MANEAL, MAP2K3, MAP3K12, MAP3K2, MAP3K3, MAP3K5, MAP3K8, MAP3K9, MAP7, MAPK1, MAPK14, MAPK9, MAPKAPK5, MAPRE3, MARCHF4, MARCHF6, MARCKS, MASTL, MAVS, MBD6, MBNL1, MCC, MCFD2, MCL1, MDK, MDM2, MECP2, MED12, MED13, MED17, MED18, MEF2D, MELK, MEN1, MESP2, METTL22, METTL8, MFHAS1, MFN1, MFN2, MFSD2A, MFSD8, MGLL, MIDEAS, MIDN, MIMS1, MINK1, MIXL1, MKI67, MKLN1, MKNK2, MKRN1, MLLT1, MLXIP, MMD, MMGT1, MMP2, MNT, MOB1B, MON1B, MORC1, MORF4L1, MORF4L2, MOSMO, MPHOSPH8, MPLKIP, MPPE1, MRFAP1, MRGPRX1, MROH7, MRPL13, MRPL40, MRPS10, MRPS6, MRS2, MSANTD4, MSH3, MSMO1, MTCH1, MTF1, MTFR1, MTMR3, MTMR9, MTPAP, MTRF1L, MTRFR, MTUS1, MUC17, MXI1, MYC, MYCBP2, MYH9, MYLIP, MYLK3, MYO1D, MYO1F, MYPN, N4BP1, N4BP2L2, NAA50, NABP1, NACC2, NAGK, NAP1L1, NAP1L2, NAPEPLD, NARS1, NAXE, NBPF3, NBR1, NCAPD2, NCK2, NCKAP1, NCOA3, NCOR2, NEFH, NEK8, NETO2, NFAT5, NFATC2IP, NFIB, NHLRC3, NIBAN1, NIN, NIPA1, NKIRAS1, NME6, NOC2L, NONO, NOTCH2, NPAS2, NPAS3, NPAT, NPNT, NR2C1, NR2C2, NR2F6, NR3C1, NRAS, NRBP1, NRIP3, NSD2, NSFL1C, NTN4, NUCKS1, NUDT21, NUDT3, NUDT8, NUFIP2, NUGGC, NUP188, NUP214, NUP35, NUP98, OCIAD1, OCRL, OFD1, OGA, OLAH, OPTN, ORAI2, ORMDL3, OSBP, OSTM1, OTUD4, OXR1, P3H4, PAFAH1B1, PAIP1, PANK3, PAQR5, PARD3, PARD6B, PARP2, PBXIP1, PCBP2, PCDHB14, PCDHGA10, PCDHGA2, PCGF5, PCLAF, PCMTD1, PCMTD2, PCNX1, PCNX2, PCNX4, PDE4C, PDGFB, PDHB, PDLIM5, PDLIM7, PDPK1, PDRG1, PDSS2, PDZD11, PEA15, PEAK1, PELI1, PER1, PEX26, PFKFB2, PFKP, PGAM1, PGK1, PGM2L1, PHAF1, PHC1, PHF12, PHF6, PHF8, PHLPP1, PHLPP2, PHTF2, PHYH, PIGO, PIGS, PIK3CA, PIK3CG, PIP4K2A, PIP4K2C, PITPNA, PITPNC1, PIWIL2, PKD1, PKD2, PKMYT1, PKNOX1, PLAG1, PLAGL2, PLEKHM3, PLEKHO2, PLRG1, PLS1, PLXNA1, PMAIP1, PNO1, PNPLA4, PNRC1, POFUT1, POFUT3, POGK, POGZ, POLI, POLM, POLQ, POLR1B, POLR3A, POLR3F, POLR3G, PPAN, PPARG, PPFIA1, PPIL4, PPP1CA, PPP1R12B, PPP1R14C, PPP1R15A, PPP1R15B, PPP1R2, PPP1R3B, PPP2R1A, PPP2R2A, PPP2R2C, PPP3R1, PPP6C, PPP6R3, PRICKLE1, PRICKLE4, PRIM1, PRKACB, PRKAR1A, PRKCA, PRKCB, PRKD3, PRKG1, PRNP, PROM1, PRPF38B, PRPF4, PRPF8, PRR14L, PRRC2C, PRRG1, PRRG4, PRXL2A, PSD3, PSMB5, PSMD11, PSMD12, PSMD2, PSME4, PSTK, PTBP1, PTEN, PTGER4, PTGES3, PTGFRN, PTGIS, PTP4A1, PTPDC1, PTPN23, PTPN4, PTPRJ, PTPRO, PTPRS, PTTG1, PUDP, PUM1, PURA, PURB, PVR, PXK, PYGB, QARS1, QKI, QRFPR, QSOX1, RAB10, RAB11FIP1, RAB12, RAB22A, RAB23, RAB2A, RAB30, RAB39A, RAB3IP, RAB42, RAB5B, RABEP1, RABGAP1L, RAC1, RACGAP1, RAD21, RAD51, RALGAPA1, RAN, RANGAP1, RAP2C, RAPGEF4, RB1, RB1CC1, RBBP7, RBL1, RBL2, RBM10, RBM12B, RBM20, RBM27, RBM41, RBM5, RCCD1, REEP3, REEP5, RESF1, REST, REV1, RFC3, RFK, RFXANK, RFXAP, RGMB, RGS5, RHOC, RICTOR, RIPOR1, RLF, RLIM, RMDN1, RMND1, RNASEH1, RND3, RNF115, RNF145, RNF146, RNF170, RNF19B, RNF20, RNF216, RNF34, RNF38, RNGTT, RO60, ROCK2, RORA, RPA2, RPE, RPF2, RPL14, RPL17, RPL17-C18orf32, RPL18A, RPL21, RPL30, RPL31, RPL37, RPL7, RPRD1A, RPRD2, RPS10, RPS15A, RPS19, RPS27A, RPS27L, RPS6KA5, RPSA, RRAGD, RRAS2, RRM2, RRM2B, RRN3, RSRP1, RTCA, RTF2, RTL8A, RTL8C, RTN2, RTN3, RTTN, RUFY2, RUNDC1, RUNX1, RUNX3, RYR2, S100A11, SACK1D, SACS, SAMD12, SAMD8, SAMD9L, SAMTOR, SANBR, SARAF, SCAMP1, SCAMP2, SCAMP5, SCD, SCYL3, SDHA, SEC16A, SEC23A, SECISBP2, SELE, SELENBP1, SEMA4B, SEMA7A, SENP1, SEPTIN11, SEPTIN2, SERF1B, SERF2, SERINC1, SERPINA4, SERPINH1, SESN1, SESN2, SESN3, SF3B3, SGMS1, SGPL1, SGTB, SH2D1A, SH3BP5, SH3GLB1, SH3GLB2, SHOC2, SIGLEC10, SIK1, SIK2, SIKE1, SIPA1L3, SIRPA, SKI, SKIL, SKP2, SLAIN2, SLC12A6, SLC16A2, SLC16A9, SLC17A5, SLC1A5, SLC22A23, SLC25A13, SLC25A28, SLC25A3, SLC25A33, SLC25A37, SLC25A44, SLC25A46, SLC28A1, SLC30A1, SLC30A6, SLC30A7, SLC35E1, SLC35E2B, SLC35F5, SLC35F6, SLC37A3, SLC39A9, SLC4A7, SLC5A3, SLC60A2, SLC6A4, SLC7A11, SLC7A9, SLCO5A1, SLK, SMAD3, SMAD4, SMAD5, SMAD6, SMAD7, SMG1, SMIM13, SMIM15, SMOC1, SMURF1, SNAP47, SNTB2, SNTN, SOCS5, SOCS6, SOCS7, SON, SORCS2, SOX4, SP2, SP4, SPCS1, SPIB, SPMIP4, SPOPL, SPPL2A, SPPL3, SPRED1, SPTLC2, SQSTM1, SRCAP, SREK1IP1, SRRD, SRSF2, SS18, SSH2, SSRP1, SSX2IP, STAC2, STAM, STAT3, STIL, STK11, STK11IP, STK17B, STRBP, STRN3, STX2, STX4, STX6, SUCO, SUGP1, SUOX, SURF4, SUSD6, SYNDIG1, SYNJ2BP, SYNPO2L, SYPL1, SYT4, TAB2, TADA2B, TAF9B, TANC1, TAOK1, TASOR2, TAX1BP1, TBC1D13, TBC1D15, TBC1D17, TBC1D2, TBL1XR1, TBX4, TCEA1, TCEA2, TCEAL1, TCF3, TCF4, TCF7L2, TDRD3, TEFM, TENT4A, TENT4B, TENT5C, TET3, TFAM, TFG, TGFB1, TGFBR1, TGFBR2, TGOLN2, THBS1, THBS4, THEM4, TIFA, TIMM17A, TIMP2, TIMP3, TIPARP, TIPE1, TLCD3A, TLCD5, TLR7, TM4SF5, TMBIM6, TMED10, TMED4, TMED7, TMEM100, TMEM101, TMEM123, TMEM127, TMEM131L, TMEM134, TMEM138, TMEM165, TMEM167A, TMEM196, TMEM200C, TMEM209, TMEM242, TMEM245, TMEM267, TMEM38A, TMEM59, TMEM64, TMEM67, TMEM9, TMEM97, TMEM9B, TMOD3, TMSB10, TMTC3, TMTC4, TMX3, TMX4, TNFAIP1, TNFRSF10B, TNFRSF21, TNFSF12, TNIP3, TNKS, TNKS2, TNPO1, TNPO3, TNRC18, TNRC6A, TNRC6B, TOB1, TOMM20, TOPORS, TOR1AIP2, TP53, TP53INP1, TPK1, TPM4, TPRG1L, TPSG1, TRA2B, TRAF3IP2, TRAP1, TRAPPC10, TRAPPC14, TRAPPC2, TRIM11, TRIM32, TRIM36, TRIM37, TRIM44, TRIM65, TRIM71, TRIM8, TRIOBP, TRIP10, TRRAP, TRUB1, TSC2, TSG101, TSKU, TSLIG3A, TSPAN6, TSPYL1, TSR1, TTC9, TTPAL, TUBAL3, TUBB4B, TUT1, TWF1, TWSG1, TXK, TXLNA, TXNIP, U2SURP, UBC, UBE2C, UBE2Q2, UBE2S, UBE2V2, UBE2W, UBE3C, UBE4A, UBFD1, UBOX5, UBR5, UBXN2A, UCK2, UEVLD, UGCG, UGT2B17, ULK1, UNK, UQCRC1, UQCRFS1, USP10, USP16, USP28, USP3, USP32, USP37, USP38, USP48, USP6NL, UXS1, VAPB, VCPKMT, VDAC1, VEGFA, VEZF1, VLDLR, VPS13C, VPS26A, VPS50, VPS53, VSIG1, VTI1A, WAC, WASL, WBP4, WDR1, WDR37, WDR53, WDR73, WDR82, WDR89, WEE1, WHAMM, WIPF2, WIZ, WNK3, WSB1, WWC1, XIAP, XIRP2, XRCC1, XTBD1, XYLT2, YBX1, YES1, YIPF4, YOD1, YWHAH, YWHAZ, ZBED1, ZBED3, ZBTB18, ZBTB25, ZBTB33, ZBTB37, ZBTB5, ZBTB6, ZBTB7A, ZC3H12C, ZC3H18, ZCCHC14, ZDHHC20, ZFP36L2, ZFPM1, ZFX, ZFYVE21, ZFYVE26, ZFYVE9, ZIK1, ZMAT3, ZMYM1, ZMYND8, ZNF107, ZNF12, ZNF174, ZNF180, ZNF202, ZNF217, ZNF236, ZNF24, ZNF264, ZNF280C, ZNF331, ZNF347, ZNF35, ZNF354B, ZNF385A, ZNF398, ZNF417, ZNF426, ZNF446, ZNF454, ZNF460, ZNF473, ZNF507, ZNF514, ZNF529, ZNF532, ZNF578, ZNF597, ZNF598, ZNF608, ZNF652, ZNF665, ZNF676, ZNF678, ZNF681, ZNF682, ZNF689, ZNF7, ZNF70, ZNF701, ZNF706, ZNF770, ZNF785, ZNF786, ZNF800, ZNF805, ZNF93, ZNFX1, ZRANB1, ZSWIM3, ZYG11A
